Source: Rummagene, which extracts columns of genes from supplementary tables. Genes are given as human symbols even where the study used another organism, and not in the table's order.

Genes (828): A1BG, A2M, AAK1, AARS1, ABCF1, ABCF3, ABRAXAS2, ACACA, ACAP1, ACAT2, ACIN1, ACLY, ACOT7, ACTB, ACTR1A, ACTR2, ADD1, ADD2, ADIPOQ, ADK, AGFG1, AGFG2, AHSA1, AHSP, AIMP1, AIMP2, AK1, AK2, AKAP10, AKR1A1, ALAD, ALDH16A1, ALDOA, AMPD3, ANAPC1, ANAPC10, ANAPC5, ANKRD13A, ANKRD17, ANKS1A, ANKZF1, ANXA7, AP1B1, AP1G1, AP2A1, AP2B1, AP3B1, APOA1, APOA2, APOA4, APOB, APOC1, APOE, ARAF, ARFGAP1, ARFIP1, ARHGAP23, ARHGAP4, ARHGEF2, ARHGEF37, ARIH2, ARMC6, ARMC8, ARPC4, ASAP1, ASB1, ATG101, ATG14, ATG16L1, ATG3, ATG4B, ATIC, ATOX1, ATP6V1A, ATP6V1B2, ATP6V1E1, ATP6V1H, ATPAF1, ATXN2L, BAG6, BAX, BCAS3, BCL2L1, BID, BIN3, BLVRA, BLVRB, BMP2K, BPGM, BSDC1, BTF3, BTF3L4, BUB3, C1QA, C1QB, C1QC, C1orf52, C4BPA, C5, C6, CA2, CAD, CALCOCO1, CAND1, CAND2, CAPN1, CAPNS1, CAPRIN1, CAPZB, CARM1, CASC3, CASP7, CASS4, CAST, CAT, CBL, CC2D1B, CCDC43, CCDC6, CCDC9, CCNDBP1, CCS, CCT2, CCT3, CCT4, CCT5, CCT7, CCT8, CDC23, CDC26, CDC27, CDKN1B, CDV3, CELF1, CERT1, CFB, CFI, CFP, CHMP1B, CHMP2A, CHMP2B, CHMP4A, CHMP4C, CHMP5, CIAO1, CIAPIN1, CIP2A, CIT, CKAP5, CLASP2, CLIC4, CLINT1, CLTA, CLTC, CMAS, CNOT1, CNOT2, COBL, COPA, COPB1, COPB2, COPG1, COPG2, COPS2, COPS3, COPS4, COPS5, COPS6, COPS7A, COPZ1, CP, CPN2, CPNE1, CPNE3, CRKL, CRLF3, CRTC2, CSE1L, CSNK2B, CTTN, CUL2, CUL3, CUL4A, CXorf38, CYB5A, CYB5R3, DARS1, DBI, DBR1, DCAF11, DCAF7, DCAF8, DCP1A, DCTN1, DCTN2, DCTN4, DCUN1D1, DDB1, DDI1, DDX1, DDX17, DDX19A, DDX19B, DDX39B, DDX3X, DDX42, DENND4A, DENND4C, DERA, DGKA, DHRS11, DHX29, DHX9, DIPK1A, DLGAP5, DMTN, DNAJA2, DNAJA4, DNAJB2, DNAJB4, DNAJB6, DNAJC13, DNAJC7, DNM1L, DNM2, DNM3, DNPH1, DPP3, DPYSL2, DTX3L, DTYMK, DYNC1I2, DYNC1LI1, ECM1, ECPAS, EDC4, EEA1, EEF1D, EEF2, EEFSEC, EFHD2, EFL1, EHD3, EHD4, EIF2A, EIF2AK2, EIF2B1, EIF2B3, EIF2B4, EIF2S1, EIF2S2, EIF2S3B, EIF3A, EIF3B, EIF3C, EIF3D, EIF3E, EIF3F, EIF3H, EIF3J, EIF3K, EIF3L, EIF3M, EIF4B, EIF4E2, EIF4EBP2, EIF4G1, EIF4G3, EIF4H, EIF5B, EIF6, ELOA, ELOB, EPN3, EPRS1, EPS15, EPS15L1, ERCC6L, ETF1, EXOC1, EXOC3, EXOC6, EXOSC4, F13B, F5, FABP5, FAM114A2, FARSB, FBXO30, FBXO7, FBXO9, FCHO2, FDPS, FETUB, FGB, FGG, FHOD1, FIS1, FKBP1A, FKBP4, FKBP5, FMR1, FN1, FN3K, FN3KRP, FRYL, FXR2, FYCO1, G6PD, GABARAPL2, GAK, GAPVD1, GART, GBF1, GBP1, GCLC, GCLM, GCN1, GEMIN5, GGA3, GIGYF2, GLRX3, GLUL, GMPR, GMPR2, GPI, GPLD1, GPN1, GRIPAP1, GRK6, GSK3A, GSPT1, GSPT2, GSTO1, GTPBP1, HARS1, HBZ, HDAC6, HEATR3, HEBP1, HECTD1, HECTD3, HECTD4, HERC1, HERC4, HINT1, HMBS, HNRNPAB, HNRNPF, HNRNPH3, HNRNPK, HPRT1, HPX, HS1BP3, HSP90AA1, HSP90AB1, HSPA1A, HSPA2, HSPA4, HSPA8, HSPBP1, HSPH1, HTATSF1, HUWE1, IARS1, IFIH1, IFIT3, IKBKB, IKBKG, ILK, ILKAP, INPP5D, INPP5F, IPO4, IPO5, IPO7, IPO9, IQSEC1, ITIH1, ITIH2, ITIH4, ITPA, KARS1, KATNB1, KIF13B, KIF2C, KIF5B, KLKB1, KNG1, KPNA1, KPNA3, KPNA4, KPNA6, KPNB1, LAMTOR1, LARP1, LARS1, LGALS1, LPIN2, LRBA, LRRC20, LRRC40, LTA4H, LZIC, MAGED2, MAP2K3, MAP2K6, MAP3K20, MAP3K7, MAP4K5, MAPRE1, MARK3, MARS1, MBL2, MDH1, METAP1, METAP2, MICAL1, MICAL3, MKRN1, MLST8, MPP1, MRI1, MTHFD1, MTMR14, MTMR3, MTSS1, MYH10, MYH9, MYLK3, MYO18A, NAA50, NAP1L1, NAP1L4, NAPA, NAPB, NAPG, NARS1, NCAPD2, NCAPG, NCAPH, NDE1, NECAP1, NECAP2, NEDD4, NEDD8, NEK9, NFIA, NHLRC2, NMT1, NPLOC4, NRBF2, NRBP1, NRDC, NSD1, NSF, NSFL1C, NT5C3A, NUB1, NUBP1, NUDC, NUDCD1, NUDCD2, NUFIP2, NUP133, NUP153, NUP214, NUP43, NUP88, NUP93, NUP98, OGT, OTUD5, OTUD6B, OXR1, PA2G4, PAAF1, PABIR1, PABPC4, PACSIN2, PAICS, PAK2, PAN2, PAN3, PARK7, PARP9, PASK, PCBP1, PCMT1, PCNA, PDAP1, PDCD10, PDCD5, PDE12, PDLIM1, PEF1, PFDN1, PFDN2, PFDN5, PFDN6, PGD, PGM2L1, PHPT1, PICALM, PIK3R4, PITHD1, PKLR, PLAA, PNP, POLD2, POLR2M, PPA1, PPAT, PPID, PPM1B, PPME1, PPP1R2, PPP1R8, PPP2CA, PPP2R1A, PPP2R1B, PPP4R1, PPP6C, PPP6R1, PPP6R3, PRCC, PRKAA1, PRKACB, PRKAR2A, PRKAR2B, PRMT1, PRRC1, PRRC2A, PRRC2C, PRUNE1, PSMA1, PSMA2, PSMA3, PSMA4, PSMA5, PSMA6, PSMA8, PSMB10, PSMB4, PSMB5, PSMC2, PSMC3, PSMC6, PSMD1, PSMD11, PSMD12, PSMD14, PSMD2, PSMD3, PSMD4, PSMD5, PSMD6, PSMD7, PSMD9, PSME1, PSME2, PSME3IP1, PSMF1, PSMG2, PTBP3, PTGR1, PTPN11, PTPN12, PTPN23, PURA, PYM1, QARS1, RAB10, RAB14, RAB1A, RAB3IL1, RAB5A, RAB5B, RAB5C, RAB6A, RABGAP1L, RAC1, RACK1, RAD21, RAD23B, RANBP1, RANBP10, RANGAP1, RAPGEF1, RARS1, RB1CC1, RBM24, RCBTB1, RDX, RELCH, RFESD, RHOA, RHOG, RIC8A, RIOK3, RIPK1, RNASEH2B, RNF10, RNF11, RNF113A, RNF114, RPA1, RPA2, RPA3, RPAP1, RPAP3, RPL14, RPL18A, RPL26, RPL26L1, RPL3, RPLP1, RPLP2, RPS16, RPS28, RPS3A, RPS5, RRM1, RSU1, RTCB, RUVBL1, RUVBL2, RWDD4, SAMD9, SARS1, SCAMP3, SCFD1, SDSL, SEC13, SEC31A, SEH1L, SEPTIN2, SERBP1, SERPINA1, SERPINC1, SERPINF2, SETD3, SF1, SH3BP1, SH3GL2, SHC1, SIRT2, SLC4A1, SLC7A6OS, SLFN14, SLK, SLU7, SMAD2, SMAP2, SMC2, SMC3, SMC4, SMG7, SNAP23, SNCA, SNF8, SNX1, SNX2, SNX22, SNX3, SNX30, SNX4, SNX6, SOD3, SORBS1, SPDL1, SPECC1, SPR, SPTA1, SPTB, SRP14, SRP54, SRP68, SRP72, SRP9, SRSF3, SRXN1, STAM, STAM2, STAT5B, STAT6, STAU1, STIP1, STK26, STRAP, STRN, STXBP5, SUPT5H, SWAP70, SYAP1, SYNJ1, SYNRG, TAB1, TAB3, TAGLN2, TARDBP, TARS1, TBC1D15, TBC1D5, TBCD, TBCE, TBCEL, TCF25, TCP1, TCP11L1, TDRD3, TF, TFRC, THBS4, THRAP3, TKT, TLN1, TMOD1, TNPO2, TNRC6B, TNS1, TOLLIP, TOM1, TOMM34, TPI1, TPP2, TRAK2, TRIM10, TRIM39, TRIM56, TRIM58, TRIP4, TRIR, TSC22D4, TSG101, TSLIG3A, TTC1, TTC39B, TTC4, TTK, TUBB, TUBB2A, TUBB4A, TUBG1, TWF1, TXLNA, TXNL1, UBAP2, UBAP2L, UBE2F, UBE2H, UBE2K, UBE2O, UBE2R2, UBE2Z, UBE3A, UBE3C, UBE4B, UBFD1, UBL4A, UBL7, UBQLN1, UBR1, UBR2, UBR3, UBR4, UBXN1, UCHL5, UFC1, UFD1, ULK1, UMPS, UPF2, UPF3B, UPP1, UROD, USO1, USP10, USP14, USP15, USP19, USP25, USP47, USP5, USP7, USP9X, VARS1, VCL, VCP, VCPIP1, VIPAS39, VPS13C, VPS28, VPS36, VPS37A, VTA1, WDCP, WDR1, WDR26, WDR45, WDR70, WDR81, WDR91, WDTC1, WIPI1, WIPI2, WNK1, WWP2, XPNPEP1, XPO1, XPO7, XRN1, YBX1, YOD1, YWHAB, YWHAE, YWHAG, YWHAH, YWHAZ, ZC3H7A, ZC3HAV1, ZFAND2B, ZFYVE19, ZMAT2, ZNF622, ZPR1, ZW10, ZZEF1
Column: pbio.3003298.s011.xlsx-Results_IP-StdName

Paper: PMC12306757
